Paper: PMC11188547
Gene lists read by software from the paper's tables and supplementary files (Rummagene). Names were converted to human gene symbols, whatever the organism studied; row order is not kept.

Column: sj-pdf-1-ccp-10.1177_13591045241252463.pdf-1-Unnamed_0
Genes (8): RPS13, RPS15, RPS16, RPS17, RPS18, RPS19, RPS20, RPS21
